Paper: PMC2744668
Gene lists read by software from the paper's tables and supplementary files (Rummagene). Names were converted to human gene symbols, whatever the organism studied; row order is not kept.

Column: 1742-2094-6-24.nxml--Gene
Caption: Primary cultures derived from early postnatal animals are commonly used to study microglial P**2**  In vitro culturing of microglia alters their P2 receptor expression profilesP2X1P2X3P2X4P2X5P2X6P2X7P2Y1P2Y2P2Y4P2Y6P2Y12P2Y13P2Y14
Genes (13): P2RX1, P2RX3, P2RX4, P2RX5, P2RX6, P2RX7, P2RY1, P2RY12, P2RY13, P2RY14, P2RY2, P2RY4, P2RY6
